Paper: PMC12557637
Gene lists read by software from the paper's tables and supplementary files (Rummagene). Names were converted to human gene symbols, whatever the organism studied; row order is not kept.

Column: jtd-17-09-6873-supplementary.pdf-0-EGFR
Genes (9): AKT1 ALK ARAF BRAF ERBB2 KRAS MET RET ROS1

Column: jtd-17-09-6873-supplementary.pdf-0-ATM
Genes (9): BCL2L11 BRCA1 BRCA2 CCND1 CDK4 CDK6 CDKN2A CYP2C19 CYP2D6

Column: jtd-17-09-6873-supplementary.pdf-0-CYP3A4
Genes (9): DDR2 DPYD ERBB3 ERBB4 FGF19 FGF3 FGF4 FGFR1 FGFR2

Column: jtd-17-09-6873-supplementary.pdf-0-FGFR3
Genes (9): FLT3 HRAS JAK1 JAK2 KDR KIT MAP2K1 MTOR NF1

Column: jtd-17-09-6873-supplementary.pdf-0-NRAS
Genes (9): NRG1 NTRK1 NTRK2 NTRK3 PDGFRA PIK3CA PTCH1 PTEN RAF1

Column: jtd-17-09-6873-supplementary.pdf-0-SMO
Genes (5): STK11 TP53 TSC1 TSC2 UGT1A1

Column: jtd-17-09-6873-supplementary.pdf-1-Mutation
Genes (10): ALK BRAF EGFR ERBB2 KRAS MAP2K1 MET PIK3CA RET TP53
